Paper: PMC9532436 (part 2 of 2)
Gene lists read by software from the paper's tables and supplementary files (Rummagene). Names were converted to human gene symbols, whatever the organism studied; row order is not kept.

Column: 41467_2022_33488_MOESM4_ESM.xlsx-Supplementary_Table_1-Unnamed_4
Caption: and integration of the fetal γδ thymocyte datasets (n = 6), a total of **1**  Supplementary Data 1
Genes (2269): TIMP3, FRG1, SHFL, PRPF40A, CAMTA1, FKBP3, ATF3, AREG, CEP135, IFIT5, RCC2, ARFGAP3, RAN, KIF23, PEX39, AUTS2, DBN1, NME3, SGO1, BRIP1, ITM2C, EIF3K, CD200, ALOX5AP, LRRCC1, TIMM10, IMMP1L, GTF2H5, ZMIZ1, RBM3, CENPK, RTN3, PNPT1, ANTKMT, BCL6, PLEKHJ1, PAM16, SPINT2, ABHD17A, SH3BGRL, NDUFC2, CDCA5, BRD8, ITGB3BP, SAE1, RCAN3, RHOB, MFHAS1, TMEM106C, TSHR, GIMAP2, NUDC, MPP1, CD4, H2BC14, RPL21, FBL, ZNF428, CEP192, CCL4, SHMT2, EEIG1, MPST, CBX1, CBFA2T3, CYTIP, SARNP, RGS1, TAMALIN, MRPS24, MPC1, OLA1, PHF5A, ECI1, SSR3, CALM2, HNRNPC, FBXO34, FABP5, MRPL33, SNRPA, HMGA1, FCMR, LGALS9, KIT, TUBA1B, ELOB, OPTN, PHF11, DAD1, PRC1, SEC61B, GDI2, STARD4, FIRRM, MKI67, ISG15, ATOX1, SRP72, TIMM8B, CMIP, CISD2, IGF2BP2, E2F1, KDM5B, H3C2, CD1A, CENPA, PBK, UBA2, MCM8, H2BC18, CD55, SPAG5, MAP3K20, MRPS15, WDR18, PNKD, AURKAIP1, CWC15, ACTL6A, GABARAP, CMPK2, MCRIP1, BIRC5, CYTH1, APBB1IP, NCAPD3, FLT3LG, ERMP1, PPP1R15A, CD247, UPF3A, SPC24, PLIN3, TTC1, ARRB2, FEN1, DEK, VPS28, GHITM, ADARB1, PRPF6, GSTO1, RSL24D1, EIF4E, KRR1, KIF2C, HIRIP3, SOX4, MXD3, MRPL3, COPE, DIAPH3, DECR1, HAT1, FOXM1, IL2, NDUFAF3, TALDO1, IDH3A, NDUFA11, ITM2A, TIMM17B, SH2D1A, SMDT1, NUDT1, SMC3, MDFIC, NFATC2IP, YWHAQ, TMSB15A, MSN, FMC1, TIMP1, TNFRSF14, CDKN1B, VEZT, NDUFB3, SCART1, GGH, OGFR, DDX60L, LETM1, H2BC15, HTATSF1, DHX9, PRELID3B, TMEM156, CDCA2, EMC6, IDH2, PEBP1, MLEC, LMAN1, GRINA, NR4A3, HPGD, IFIT2, NRARP, TMUB1, ARPC5, METTL26, VDAC1, OIP5, ARHGEF6, PCBP2, GSTP1, NONO, GBP1, H1-1, SRSF2, UQCRH, ETV6, FAF1, APIP, ENO1, ID2, SF3B3, IGFBP4, ZNF706, SRP19, DRAP1, CCT8, RASGRP2, TSC22D3, EIF4A1, RBBP4, SNRPB, COX5B, DEPDC1, CDK6, RPS17, CMC2, EIF5B, NPM1, PTPRK, MRPS7, DDX60, PLK2, EPHX2, RPL4, MYO1F, POLD4, HNRNPM, SNRNP40, CDC6, EXOSC9, HPF1, EED, POLR1H, SLC2A3, PSMB6, ATP6V1G1, NDFIP2, POLR2L, HNRNPF, CTDSPL2, GINS4, LSM3, SHCBP1, SNRPG, MCMBP, PET100, PHPT1, TRIP13, RHOA, TBCA, PFDN1, AHR, NREP, ANAPC16, C12orf75, PHF19, SAMD1, RTRAF, STAT1, MAD1L1, PRKX, KLF6, RBBP8, NAMPT, PLK1, CXCR3, ARL4A, HSP90B1, STING1, MAD2L1, LEO1, COX6A1, TCF19, CD74, PSME1, ARF1, LBR, EWSR1, ETFB, ALDH16A1, N4BP2, ANXA1, H3C8, RBMX, H2AC21, SCLT1, SET, ACOT7, EBP, NOB1, SPATS2L, PRPF8, MX1, BZW1, ACADVL, HNRNPK, FAM76B, SEPTIN9, ILF2, PCMT1, LSM6, MCM4, AK2, CEP78, ENOSF1, METAP2, WDR62, DLGAP5, RBX1, LYST, CD48, SNRNP70, DCUN1D5, NEK2, TNFRSF9, CNTRL, CDC25B, ARHGDIA, SNRPE, FIBP, LNPEP, RAD21, AKR1A1, SAMD3, ZNF367, MT2A, TRIM22, C21orf58, EEF1G, KIF11, CENPX, POLR2E, PTGES3, ITGB2, PSMD14, HMGB3, TNF, SAP18, GTF3A, ATP6V1F, NSMCE4A, PYCARD, TMCO1, HLA-A, OAZ1, ECHS1, ATP6V0B, H2AZ2, CFAP20, TNFSF14, OXCT1, CCDC167, EMC4, PDCD2, LZTFL1, TOPBP1, PTP4A1, DNAJC21, STOML2, NDUFAB1, PSMA1, RUNX3, FUBP1, ZNF726, DDX18, RAB37, MRPL11, CDKN1C, RBM17, PSMB8, RAB8A, G2E3, C11orf58, TMEM14B, TRAPPC1, H2BC12, LTB, ATP5MK, IDS, LGALS3BP, RAD54B, NCAPG2, HMGCS1, LSM5, SAC3D1, ANAPC11, AP2S1, DHRS7, LAMTOR2, DAZAP1, C1D, P2RX5, COPS8, JUNB, SEC61G, SMC5, TACC3, HINT1, SELENOK, UBE2S, IER3IP1, NCBP2, FLOT1, TRPT1, ARHGAP11A, CAPG, POLE2, FANCA, KIF18B, MAGOH, RNASET2, SLC44A1, TMEM50A, SMC2, PHB2, GNA15, FADS1, COMMD3, CENPQ, RAE1, TPM4, PSMA2, MT-ND1, UQCRB, CCNF, H2AZ1, CD52, NFKB1, PPIB, SNRNP200, RWDD1, HNRNPDL, CCL5, SPCS1, CXCR6, COPS6, MDH1, UQCR10, PA2G4, KIF5B, ELOC, LIMS1, FASLG, DPY30, BACH2, XRCC5, KNOP1, ZFP36, EID1, ARHGDIB, GLUL, APOL6, ICOS, CD1C, ISG20, COX7A2, GEM, DHRS4L2, SNRPB2, RPN2, CENPM, SNF8, PTOV1, PIMREG, PNP, SRP14, MYB, SOX13, CCDC86, TUBA1C, NUTF2, RBBP7, TPI1, EIF2S1, TPGS2, CCDC88A, TNFRSF25, CD79A, TEDC1, SEPHS1, CDC25C, CASP8AP2, IFI27L1, MRPL58, HAUS1, NENF, COX6C, SLIRP, CNN2, NABP1, TRANK1, CLTA, SNRNP48, EIF2AK2, APEX1, POLR2G, CDCA4, GNG4, NOP56, LAMTOR4, SLC25A11, ATP5MF, MRPL48, PABPN1, GTF3C5, HERC1, MRPS18C, PAICS, WEE1, MEST, IFIH1, DPYSL2, KNL1, LMNB1, PSMC2, CYCS, RGCC, MAP3K8, CBLB, SNRNP25, PLPBP, RHEB, H2AC20, TRIM69, MYC, MRPL27, IFITM2, ENY2, MSH6, NAXE, APOBEC3G, RBCK1, OSBPL8, CD37, NRM, GSTM1, ANP32B, ARMCX6, TMBIM6, PSMA6, PIGX, UBXN1, MRPL16, MAL, CD226, ARMC1, OSTC, WDR77, CDC14A, NOP10, ZNRF1, NME1, UBE2R2, CEP70, ZNF22, H4C1, MRPS26, CMSS1, HADH, CREM, AKR1B1, GPR183, NUP210, TPX2, AHCY, RNF19A, RPL7, UQCRC1, MCFD2, ARPC2, NUSAP1, MRPL51, CCT3, ERH, RCC1, RIGI, ATP5F1A, TRNAU1AP, PHB1, U2SURP, OSBPL3, H2BC17, HIVEP3, ARL4C, SKA1, ZNF519, ACYP1, MRPL55, BRD7, ATAD2, CCNB1, CITED2, CDK11B, EIF1AX, PYURF, TMEM109, BUB3, ORC1, RASD1, MRPL40, IL4I1, SFPQ, CLDND1, DDOST, NPDC1, TMED10, ANP32E, DMAC1, RPN1, EIF4G2, MT-CO3, UBE2V2, KIF20A, DGUOK, RB1, RAD18, CHMP2A, TOP2A, INPP4A, EPSTI1, ATP5PD, CIB2, EIF4EBP1, SF3B2, TNFAIP3, ZC3HAV1, MIF, AEBP1, EIF1B, MAPK6, GIMAP7, CDC25A, MRPL2, IFI6, MCM10, FAM111B, STAP1, TNIP1, RTKN2, NOSIP, CMC1, MIEN1, HDDC2, MEA1, IFT25, IFI35, ICAM2, PIN4, NME2, PDE4DIP, TOP1MT, KLHL23, MTCH1, EIF2B3, ATP5IF1, PAIP2, C15orf61, EIF3D, RPS27L, S1PR4, PPP1R18, TIMP2, NLRC5, CENPO, SUB1, CENPP, PPDPF, UBR7, PAGR1, ATP5F1B, UTRN, IDH3B, SLC43A3, TUBB4B, CFL2, CLNS1A, C9orf78, IFI16, MAD2L2, SAMSN1, NUB1, PRKCB, NDUFB5, RHNO1, NDUFA7, CDKN1A, VDAC3, SNRPA1, STAT3, THOC3, BRCA1, SPC25, MPG, GON7, ERP29, CLPP, RHBDD2, TEX30, MRPL13, GMFG, UBL5, KIF20B, UQCR11, PSMB7, ZNF580, RAD51AP1, VDAC2, EIF4EBP2, PRDX4, PRKD3, ATP5F1D, RALY, PRMT2, CD82, CDCA3, NDUFB6, GUSB, USP1, CCR9, MAP2K2, TOMM40, SMIM24, PDIA4, LAPTM5, PIM1, SRM, ELK3, POMP, SMCHD1, CHD4, HSPA5, DNA2, USP15, MCPH1, DUT, TIMCC, HEBP2, LY6E, PRDX5, CTCF, KGD4, LCP2, ELP5, SLC7A5, GNG5, KLHDC3, HS6ST1, ADGRE5, CCND3, HSH2D, TMIGD2, HELLS, HCST, NOP58, NDUFS3, FDPS, ATP5F1C, DDB2, SELENOH, POP7, ISYNA1, PLGRKT, NDUFB1, H3C3, MRTO4, SRPK1, MRPS25, BCCIP, NCAPD2, POLE, DNAJC9, TFAM, SSR2, TMEM97, UFC1, IFITM3, YY1, CDK1, IFIT3, OASL, BANF1, PLK4, NELFE, CKAP5, AATF, RAC1, ZNF683, CD44, NPPC, ATAD5, PSAP, PITPNM2, CHMP5, PSMA7, ADI1, H4C8, FAM107B, DAPK1, ACTR3, PPP2R5C, ABRACL, CCDC107, CKS1B, MND1, CHEK1, CKAP2, RORA, COX17, TMEM14A, FAM177A1, LEPROTL1, UBE2N, HNRNPA3, ADSS2, ANP32A, USP18, PSMD1, TUBA4A, MCM3, GZMA, CALR, RNASEH1, TRAF5, GYPC, BAG3, MZT2B, DEPDC1B, GPAA1, HMGB2, KIF22, SLF1, HJURP, PPM1G, PXMP2, CHAF1A, RUNX1, RIPOR2, MCUR1, NFKBIZ, SDCCAG8, GALNT7, DENND2D, NRBP1, MAGED2, CDK4, SNU13, GCSH, C11orf96, ZDHHC24, UQCC2, RSAD2, SMC1A, SUPT4H1, MFF, SEC13, FCGRT, WDHD1, LAMP3, NDUFB4, CCDC90B, GLRX, DCK, TXN2, HACD3, BRIX1, XCL2, TAF9, HAUS6, H2AC17, CDCA8, TRAIP, H4C4, FLI1, ATPAF1, FDX1, MMAB, CARHSP1, TPRKB, CDC45, MCM6, A1BG, PARP10, NTAN1, ARL6IP6, TOB1, STMN1, ITGB1BP1, VRK1, H2AC12, COTL1, CCR7, CIAO2B, NOL7, METTL5, HM13, BIRC3, GMNN, BIK, SERPINH1, USP39, CLSPN, PTTG1, NHP2, CD8B, MRPL54, IGFBP2, ZBTB16, BID, SVIL, MRPS12, HNRNPD, GATA3, HERC5, WBP1, INSIG1, RRP7A, NT5C3A, DSCC1, ZMAT2, IPO5, PELI2, H2AC14, MLF2, MSH2, SRSF10, COX16, NDUFS6, SNRPN, PSMD13, BHLHE40, BAX, H4C6, TMEM208, PSMD9, SKIC8, YPEL5, CD38, USP11, PARP2, MYEF2, LTA, THYN1, NAP1L1, MLH1, MAP1A, ZFP36L2, CCT6A, MYDGF, PML, MCM2, REL, WDR76, AKAP13, TNFSF9, HLA-C, MRPS17, GFOD1, GUK1, BBLN, ELOVL5, NDUFB9, NMT2, IL32, LMNB2, PSMC5, HDAC1, DHFR, NDUFS7, FAM162A, PTCRA, ATP5PB, RTP5, SVBP, XCL1, PFDN6, HBS1L, GKAP1, MGME1, NME4, RAB32, NUP62, ARID5B, CDC7, SEM1, RECQL, LYPD3, HES1, PXYLP1, SYTL2, MTFR2, ACAT2, PSME2, SUCLG1, PSIP1, BAG1, RNF213, SHMT1, MPLKIP, NCOR2, PI16, DENR, HMGB1, C1orf35, DDIT3, SAAL1, POLR3K, H3C11, VAPA, NDC80, PSMD11, MRPL39, RRM2, B4GALT1, EMB, MICOS10, GADD45GIP1, CAPRIN1, CSGALNACT1, PFDN4, TRIM28, IL23R, PPM1K, TAF9B, PTP4A2, N4BP1, RACGAP1, ANXA5, NDUFS5, MRPS35, UTP3, NCAPH, DCP2, TFAP4, PRELID1, ARL6IP1, GPR65, CENPE, PBXIP1, RAD54L, ANKRD36C, MRPL17, ADISSP, RGS2, C1QBP, LDLRAD4, CDK2AP2, WBP11, ADRM1, CYC1, SLC29A1, CHCHD3, M6PR, PNN, SMARCA4, RHPN1, CUTA, ATP6V0E1, SSBP1, XXYLT1, MRPL20, KIFC1, TOMM5, GTPBP4, RABAC1, QPRT, CDKN2D, TMEM126A, AHNAK, SNRPC, BUB1B, PRMT5, H2AC8, RNASEH2C, POLR2D, HDGFL3, PRIM2, SSBP2, JAML, PPP2R3B, UGCG, MYD88, SQLE, SRGN, NAT14, SQSTM1, CENPU, UCK2, RCN2, SEPTIN6, DDX46, MAZ, RPF2, PSMC3IP, AMPD2, PPIG, DCTN3, ATP6V0E2, TERF2IP, SMS, PLP2, B3GNT2, CCT2, KIF18A, GALK1, CNP, DPP4, TSTD1, GLO1, DPM2, PPP1CB, DCXR, CLIC3, RHOH, CANX, UBE2T, MGAT5, ZDBF2, STT3B, XTBD1, DOK2, DTX3L, ISCA1, CAT, TSEN15, S100A6, UBE2M, BCL2L12, IRF7, CD320, RSRC2, CALM3, P4HB, EIF2S2, PGK1, ODF2, MRPS21, H2BC9, BOLA3, UBE2D2, PREX1, TUBB, PYM1, GALNT2, RFC5, CD69, RNPS1, SYNGR2, CSNK2B, NIFK, PSMD8, CHCHD5, E2F7, ERN1, EXOSC5, FOSL2, LPAR6, BIN1, FANCD2, ETHE1, RPSA, GABARAPL1, CYB5B, ATP5MJ, ORAI1, MBNL2, CD164, DPM1, XBP1, DLEU7, RPL39L, SSB, ATP23, SPOCK2, RNASEH2A, HOPX, RAD51C, MINDY2, BABAM1, SLFN5, BST2, HNRNPLL, PARP8, GTF2A2, RPL7L1, ARL6IP5, H2AC15, FBXO5, GMPS, SAMD9L, NCOA7, MRPS11, CHAF1B, WDR54, CNTLN, SYNE2, KLF3, ANXA2R, TAPBP, ELAVL1, CNPY3, H3C10, RNF187, SIRPG, MLLT11, SGK1, DDAH2, GPATCH4, PSMA4, TNFRSF1B, ZNF280D, CCT7, DYNLRB1, TPM3, TMEM256, TNRC6C, SELENOW, CEP170, PSMB1, POLD1, LITAF, GAR1, PPP1CC, DYNLT2B, HYI, PRIM1, SCCPDH, CPSF6, PSMA3, PSMD7, ALKBH7, POLD3, FLNA, USP48, SRSF7, DSTN, EML4, LEF1, TRIM25, SGTA, OST4, EDF1, ARPC3, PSMB10, CCNE2, GEN1, SKP1, PDZD11, NFE2L2, CSE1L, HMGN3, SPRY1, MRPL34, DUSP2, H3C1, DNAJC4, KHSRP, GZMK, ATIC, PRDX1, LYAR, SYNCRIP, FUNDC2, POLR2J, USP22, RARA, CCDC34, MTHFD2L, RTN4, PSMA5, COA1, YWHAH, IFNG, TKT, TIMM13, EXOSC8, STAM, SMARCE1, SUGT1, PHF14, GPANK1, LSM8, ATP5MC1, UCP2, ZWINT, COX8A, LIN54, LMNA, PARVG, LDB2, LAP3, LUC7L3, CCDC18, CCDC50, G3BP2, SKA3, CTNNAL1, PDIA6, CTSW, TTF2, PCBP3, PSMD6, NEDD8, STK17A, SEPHS2, MDM4, MRPL57, MRPL12, PPP1R14B, HSPBP1, TAF15, NUF2, SLC25A3, CD5, ITGAE, IMPDH2, MRPL22, ZGRF1, SF3A3, CCS, ESD, KDELR1, IQGAP2, PSMG3, PPP2CA, MCCC2, YBX3, EIF3A, DDIT4, ABCD3, BUD13, PRPF19, NUP107, SEPTIN7, H3C7, MX2, MCM5, PDS5B, ALDOA, CARD16, CALM1, TRAPPC5, GCHFR, FYRD1, H4C3, EEF1B2, HELZ2, NDUFB10, CAST, H1-3, COMMD6, SERBP1, BEX3, ECT2, LIMS2, ADAR, EMC9, HLA-F, TFDP1, TIPIN, BCL2L11, ZNF738, ATP5PF, PBRM1, PGP, TRA2B, NUDT5, CENPH, VAMP5, POLR2I, ITGB1, RPL26L1, HAUS4, PDSS1, CCND2, AFF3, LDHB, NDUFB7, YARS1, LRRFIP1, CDK2AP1, MRPL37, AIF1, EIF3F, PSMG1, METTL9, RNASEH2B, NDUFA5, GNG2, TXNDC17, SRSF3, GNB1, RCSD1, IK, COPS9, NR4A2, NFKBIA, PRMT1, CHTF18, KIF4A, UFD1, DGKA, RPA2, TYMS, TOMM20, FKBP4, FADS2, RSL1D1, CEP295, AGFG1, SERPINB1, DKC1, COX7B, PHGDH, RAG1, RUVBL1, ARRDC2, MLST8, CDC42EP3, MTDH, PLK3, ANK3, MRPL52, MASTL, NAE1, MT-ND2, FOS, FAIM, IPO7, DYNLL1, NDUFB2, GRB2, UBE2I, ATP6V0C, MIS18A, RFC3, C8orf88, ASRGL1, CNPY2, MME, NR4A1, DPH3, ASF1B, NUP155, IFI44L, CEP55, NBDY, TIMM23, STMP1, TTK, NTMT1, RAD23A, CTPS1, CLEC2D, TRAF3IP3, MRPL32, TCF7, FYB1, PTBP1, MAGOHB, PAFAH1B3, ALYREF, BCL11A, SESN1, NUCB2, VAV3, MRPS23, SGO2, SRRT, TMEM11, PARP12, OAS1, CD3D, FANCG, PSMC1, SNRPD3, ITGA4, ATG3, MPHOSPH6, CD40LG, TIMM9, KMT5A, COX20, HNRNPR, EEF1E1, TRAP1, PSMB2, SYF2, HMGN5, NUDT21, CCP110, JPT2, SLAMF1, PHTF2, H4C5, SUMO2, SPCS2, FDFT1, RMI2, ZNHIT1, SMARCB1, ACAA1, ZWILCH, TCF12, NUCKS1, H2AC11, GRAP2, GOT2, SELL, POC1A, MACROH2A1, CLIC1, NSD2, HMGXB4, THRAP3, EZH2, POLD2, PLAAT4, OAS3, RAPGEF5, HADHA, RAB5IF, SAT2, LSM7, IER3, EIF4H, CLDN1, CDC123, DTYMK, GINS2, PTPN22, SNRPD1, RFXANK, CD99, ERGIC3, DBI, KNSTRN, H3-3A, VPS29, AURKA, DNAJC8, RRM1, PSMB3, TK1, PPP1CA, ZYX, EIF3M, H4C11, CXCR4, SDHAF3, TMEM14C, CDKN3, BIN2, CCDC14, NAA20, ZBED11, CEBPD, ARL6IP4, DNAJC15, BTF3L4, C12orf57, MARCKSL1, COMMD4, PSMD12, RGS16, VAT1, MT-ND4, RBM8A, UBE2L3, MORF4L1, NCAPG, BLM, ARF5, TP53, DDT, MAP3K1, DBF4, KLF2, CCDC124, DUSP5, SF3B5, PDCD1, TIMM50, H2AC4, NDUFA12, MTHFD1, PLAC8, TTN, EPRS1, ARAP2, RTP4, ATP5MG, PPIF, PHACTR2, TGS1, NDUFAF8, TAF10, PSMD4, INCENP, TLE5, PCLAF, TUBG1, FAM111A, FARSA, TNFSF13B, FAM3C, CDC20, SAT1, TNFAIP8, CYB5A, H1-4, MANF, HNRNPL, MYCBP, MYBL2, XRN1, SAP30, RAB11B, AK6, TAGAP, TMX1, DERA, SFT2D1, SIK3, TNFSF10, SEMA4D, POLR2H, H2BC3, STAT5A, MRPL9, UQCC4, POLQ, BLK, UCHL5, SAMD9, HMGN1, SDHB, BRCA2, MYCBP2, COX6B1, BARD1, POLR2F, CHCHD2, TXK, NDUFB11, RPAIN, STAG2, PPA1, RELB, ATP5MC3, UBE2A, MRPL47, SMIM26, IKZF1, ALDH7A1, CD2, HINT2, H2AC6, TC2N, CD81, NDUFA3, SCML4, CSRNP1, HSD17B10, CERK, MALT1, LARS1, RMI1, IL7R, FH, PRMT7, PFDN2, IGFLR1, AIMP1, RPA1, BTF3, H3C12, MGST2, UHRF1, XPO1, RBM42, PHIP, MAML2, SELPLG, RPS19BP1, PRDX2, LIME1, CDK5RAP2, PPIL1, LRRC59, EIF2B2, MELK, POLR2K, ADSL, EIF3H, TRIR, STAT4, MRPS16, KDSR, PYHIN1, RANBP1, MCTS1, CENPW, GBP2, HIPK2, FBXL5, ISOC2, PTPN2, FANCI, HLTF, IL6ST, CIAO2A, LAGE3, MRPL23, GRSF1, U2AF1L4, PSMD2, LUC7L2, DDX11, LSM2, TIPARP, WIPF1, GPRIN3, COMT, NUDCD2, BCAT1, TFDP2, CORO1A, TMEM237, FIGNL1, H4C13, EOMES, JTB, IRF1, TIMELESS, SRSF9, ASPM, GZMM, ORC6, LMO4, UBE2E3, MAF, FXYD2, MIS18BP1, KLRB1, GNAS, CD63, SMARCC1, TMPO, FOSB, CORO1B, CEP350, LAT, PARK7, MMP24OS, TPR, DNPH1, ANLN, HNRNPA0, NUP50, CPVL, RBIS, HDAC2, CCDC28B, IFITM1, UBALD2, GNAQ, ARLN, DTL, TTC39C, UQCRFS1, SKA2, USP14, DONSON, NFYB, SDHD, MT-ND4L, NT5C, SMC4, GCSAM, E2F8, TUBA1A, TCEA1, HLA-B, ADA, COXFA4, CHST11, IFI44, COA4, KDM1A, TXNL4A, PLCL1, PTPN6, PIM3, JAK1, SAMHD1, BCAS2, RIF1, CNBP, SP100, PRNP, PSMC3, COPZ1, MRPL4, MCL1, SOD1, GIMAP4, SYNJ2, KPNB1, PDCD6, DDX39B, THOC7, SUMO1, ILF3, AQP3, GPI, CASP1, JARID2, NCR3, LCK, SSNA1, NDUFA9, GABARAPL2, LAMTOR1, H1-2, EFCAB14, LIMA1, UBA1, LIMD2, PRDX6, DSN1, KHDRBS1, SARDH, DPF3, E2F2, NAPA, SH3BP5, CEP152, MZT1, ANKIB1, SOCS3, XAF1, COX5A, NAA38, EXOSC3, SP110, MRPL41, NPW, RORC, NDUFS8, DMC1, VOPP1, CCDC85B, H4C9, SIGMAR1, ID1, C4orf46, SRSF4, S100A4, PTPN7, CEP57, KNTC1, C8orf33, DHX15, RABL6, ZNF331, PELI1, H1-5, RUVBL2, CPNE7, TMEM123, GSTK1, PKMYT1, UGP2, NCAPH2, CRIP1, VSIR, H2AJ, GSDMD, RCBTB2, CKLF, USP37, ZNF93, HNRNPAB, SASS6, MRPL21, ATP5PO, CPAP, RAG2, NDUFA1, BTG1, HNRNPH3, RGS3, NEU1, OAS2, EZR, LAIR1, CTSL, ATP5ME, NCOA4, H2BC13, IL2RB, GTSE1, NRIP1, HNRNPU, FANCB, NKG7, MT-ND5, EBNA1BP2, DUSP1, PPIH, RFC1, S100A10, PCBP1, MPHOSPH10, H4C2, DARS1, CAPN2, PDAP1, KPNA2, HPRT1, BRI3BP, CHI3L2, POLE4, UBE2E1, NFATC1, MRPS33, TTF1, MTHFD2, NUP37, SNX6, CCR6, CHST12, ROMO1, IFIT1, CFDP1, KRT10, MYO1G, HSBP1, SPDL1, ABI2, PAK2, CBX3, POLA2, RFLNB, UNG, HMMR, LIG1, CHRAC1, RHOC, PRPS2, NMI, PIH1D1, LDHA, CHEK2, ANXA6, ACTN1, CD8A, ITGB7, TMBIM1, HPGDS, PRKDC, PNPLA4, ACD, MTF2, CUEDC2, WDR83OS, PDCD4, GTF3C6, RPA3, EMP3, POLA1, SRI, PARP9, DUSP4, CENPF, CCR4, HMGN2, REEP3, NTPCR, TRAT1, CNIH1, BEX2, SDF2L1, RPL17, ADD3, UBE2L6, NEIL3, SVIP, IKZF2, CCNA2, TOMM6, MARCKS, ANAPC15, NDUFAF4, PARP14, CAPNS1, KIF14, S100A11, SLC25A5, NUDT15, AHI1, H2AX, UBE2C, SINHCAF, MMS22L, UQCRQ, PSMG2, NDUFC1, MCM7, GGCT, DCTPP1, RFC4, LAIR2, IGBP1, ACAA2, CST7, COPS3, TROAP, NOLC1, YEATS4, CCT5, EIF4A3, MZT2A, TOP1, RFC2, ST13, DDA1, MTLN, ATP2B1, SEC11A, SRP9, STAT2, CCNB2, SSRP1, ETV5, CD28, STIL, UTP11, MYL6B, PGD, KIF15, SNRPF, BDH2, C19orf53, TCERG1, XRCC6, NASP, HES4, EXOC4, NDUFB8, PLSCR1, IRF2, BCL7A, PRKCH, PPP4C, E2F3, CDCA7L, ACTN4, H2BC11, EIF5A, CD1E, TIA1, IL27RA, LSP1, MDH2, MRPL14, ADAM10, CD1B, CD27, NSL1, EIF6, TMA16, TXNL1, MEAF6, ESCO2, RILPL2, MTCH2, PDE4D, CDK2, JAM3, MICAL1, NOP16, RBL1, JPT1, CKS2, CIP2A, PGRMC1, UQCRC2, FAM216A, MTRFR, ZFP36L1, GLRX3, CCNG2, CHURC1, SEPTIN1, PCNA, NINJ1, TUFM, NDUFA13, HDGF, CXXC5, BTG3, ODC1, MPC2, PPP5C, TOX, KXD1, SCAND1, TESPA1, FKBP11, ESYT2, RPP30, GLRX5, AOAH, CHD3, NFATC2, RNF181, CTSB, RPL22L1, ZCRB1, CLEC2B, GLIPR1, SMIM15, PGAM1, DRG1, AKR7A2, BOP1, BLOC1S1, CD7, PSMB9, COA6, HP1BP3, SLBP, YWHAE, DGCR6L, GAMT, PLSCR3, HLA-E, COA3, TMEM258, NDUFA6, KLRG1, SF3B4, PRKAR1A, MRPS34, TAP1, PIN1, TOX2, TBC1D1, ZNF524, TRMT112, TAGLN2, NDUFA2, ID3, TMEM183A, SF3B6, CENPN, MATK, CLIC4, ADAM19, PDCD5, CEP63, SH3TC1, LSM4, TXN, GLB1, SNRPD2, H2AC16, SRSF1, SUPT16H, TOMM22, YBX1, SIVA1, DNAJC19, RFWD3, CBX5, HSPB1, DDX1, MRPL36, SUZ12, CENPV, DYNC2I2, LRR1, UBE2E2, CHCHD1, H1-10, LST1, SCP2, ADH5, BRK1, NICOL1, CDKN2C, PTPN4, EXO1, RALBP1, SF3A2, C9orf40, PGM2L1, CDT1, TXNIP, PKM, FKBP1A, NUCLEOLIN, LAMTOR5, DDX39A, GPN3, VBP1, HAUS2, TRIM59, NDUFV1, UBE2H, LGALS1, YIPF3, WDR1, ABCC5, ARPP21, ERO1A, AURKB, SHISA5, ANKRD37, MZB1, MED30, CKAP2L, POLE3, GAS7, RPS16, BAZ1B, SH2D2A, PSMD3, SRRM1, SACK1D, S1PR1, GPX4, SMPD3, PARPBP, ATP5MC2, BCL11B, CDCA7, MRPL18, SUMO3, SKP2, MRPL15, BUB1, TGFB1, H2AC13, FXYD5, DNMT1, PRDX3, NAP1L4, PHLDA1, IGF2BP1

Column: 41467_2022_33488_MOESM5_ESM.xlsx-Hoja1-Supplementary_Data_2
Caption: the most mature clusters c3, c4, and c6 identified in the fetal thymus (Fig. **2**)  Supplementary Data 2
Genes (478): DGKA, XCL2, MYL6B, ZFP36L2, NME4, NONO, OLA1, HLA-E, ID2, PRNP, SELENOW, LSP1, GLIPR1, MYO1F, GPR183, CTSW, COX8A, RAB32, DUSP5, GBP1, PTCRA, MCL1, IFNGR1, CBX3, TAGAP, EMP3, FASLG, SELL, MARCKS, HPGDS, STK17A, SRSF10, ETV5, SCAND1, PLAC8, NDUFAB1, B4GALT1, KLRK1, EMB, CD74, GZMA, CD1E, MYB, PTPN22, CLEC2B, TLE5, CBX1, SH2D2A, CDKN1A, GSTP1, JAK1, SNRPN, PDCD4, RUNX3, NR4A1, CCR9, UQCRQ, CREM, AMPD2, S100A10, ELK3, AQP3, HLA-A, TNFAIP3, CD44, MYO1G, SOX4, TIMP3, CD1B, MT-ATP8, MCM7, SMDT1, CDC42EP3, MACROH2A1, AUTS2, S100A4, CCDC107, SEPTIN7, LAPTM5, MAD1L1, PDE4DIP, FYB1, FCMR, ATP5PF, CALM2, UQCR10, LITAF, SMAD7, LSM5, LUC7L3, RPAIN, BCAT1, TUBA1B, MYC, IFRD1, RNASET2, ILF2, JARID2, SNRPF, IFITM2, GYPC, PNRC1, TRAT1, ANXA1, RBMX, DNAJC8, HMGB3, MAL, LSM4, YWHAE, LEF1, TFDP2, BCL7A, CBX5, RNF213, ARL4A, REL, COTL1, RNASEH2B, CXCR3, SPINT2, SYNE2, GIMAP7, MARCKSL1, HLA-C, SELENOK, ATM, TXK, SLC2A3, CD38, STAT1, LEPROTL1, TNFRSF1B, GABARAPL1, PTPN4, FOSB, LAIR1, IKZF2, ZNF683, CCT8, TUBA1A, PHLDA1, ANKRD37, CD55, CIAO2B, TNFSF13B, SIVA1, TOP1, CAPRIN1, HDDC2, RGS16, CCL5, PREX1, MIEN1, MAP3K8, AIF1, RORA, SAMD3, HMGA1, RORC, SH3BP1, IFNG, GZMK, CAPN2, IDS, TNFAIP8, RAPGEF6, SARDH, LZTFL1, SGK1, TUBB, NFKBIA, HLA-B, IL23R, BACH2, KDSR, TXN, RGS2, GNA15, NABP1, KLRB1, ARPC1B, SRGN, SESN1, CCR4, CD244, SEPTIN6, IL16, PPP3CA, SMARCA4, PNN, LCP1, GCSAM, NFKBIZ, ANXA5, TC2N, CHD3, GZMM, LYPD3, SRSF9, PLEKHF1, MICOS10, CASP4, MFHAS1, IER5, IL2RG, PRKX, CEMIP2, TAP1, RBBP4, TNFSF14, LSM3, NBDY, ATP5F1C, VSIR, LAT, CDK6, KLF6, ERN1, PRMT9, DDAH2, SCART1, BTG2, PAFAH1B3, SQSTM1, TOX2, MSN, DOK2, AHR, EEF1G, MACF1, RARA, SNRPB2, CDKN1B, BIN2, CBFA2T3, CD1C, SNRPE, CXCR4, NDUFB6, DCTN3, CSF1, SEM1, NFKB1, DNAJC15, SEPTIN1, CCDC88A, ADGRE5, H2AC6, CTSA, GPR65, ATP5MK, TCF7, BEX3, DNAJB4, SLC20A1, IL7R, SF3B6, CLDND1, TMX4, NKG7, TALDO1, TRPT1, ITGA4, PCLAF, ATF3, ERO1A, ZFP36L1, H2AC25, ACTN4, SPOCK2, RGCC, CD2, PLK3, CBLB, LTB, IDH2, RTRAF, RPIA, SMARCA2, S100P, G3BP2, TBCA, IFITM3, CCND2, MDM4, TCF12, DUSP4, MZB1, IL2, SAMHD1, CEBPD, LTA, LPAR6, CCDC85B, GMNN, CD40LG, TMEM256, RTKN2, ZNF331, ZFP36, EML4, FLT3LG, RGS1, PHF14, SMARCB1, CST7, CRIP1, TXNIP, GIMAP5, TOX, PIK3IP1, PLSCR3, NCOR2, NPDC1, PLP2, NREP, IQGAP2, PPP1R15A, CD69, UHRF1, TIA1, SNRPD1, SOX13, S100A6, SPCS1, HIVEP3, SNRPD3, SYF2, ARL6IP5, PGD, CTSL, NUCKS1, SCML4, PDCD1, SH2D1A, CNIH1, CLIC3, PSMB6, C19orf53, KLF2, SMPD3, TTC39C, SEPTIN9, TNF, GBP2, SSBP2, IL4I1, CYTIP, MAF, CAST, TTN, RBIS, ATP5F1A, APEX1, CCR7, MTF2, HNRNPD, NCR3, CTSC, MLLT11, TMIGD2, DENND2D, HOPX, ATP2B1, CD200, CXCR6, APOBEC3G, ITGB7, NME2, SNRPC, CCL4, CDC14A, LY6E, STAT4, REEP5, MT2A, ATP5MJ, GRSF1, TYMS, HNRNPM, ZBTB16, NDUFB3, FOS, IRF1, DBN1, FLOT1, DUSP1, GLIPR2, LST1, FLNA, HLA-F, PGM2L1, PHACTR2, TSC22D3, NUDT1, GEM, HDAC2, CCR6, CD1A, PSIP1, MTFP1, GIMAP4, COX6C, DPP4, IGFBP2, HP1BP3, NCOA7, SMIM24, NAP1L1, ST13, AEBP1, PIK3R1, POMP, C12orf57, SMARCC1, DUSP2, KIT, PSMB9, BAG3, ANP32A, LMO4, MATK, OPTN, PABPN1, JPT1, CD58, STMN1, KRT10, SELPLG, H2AZ1, GPRIN3, AHNAK, XCL1, COX5A, TNFRSF25, SRP9, TXNDC17, CAPG, SYTL2, MBNL2, GPR25, ZC3H12A, TGFB1, ERH, MTHFD2L, GRAP2, NUCB2, HMGN2, ITGB1, IGFBP4, LMNA, SLIRP, CSRNP1, FKBP11, DUT, EIF1B, PTTG1, GIMAP1, ADAM19, ZNF428, PTPRK, PFDN2, FOSL2, MRPL16, BHLHE40, JAML, MRPL52, PLAAT4, JUNB, SERPINB9, STOM, ADA, CTSD, MSI2, ACTN1, NR4A2, EIF3M

Column: 41467_2022_33488_MOESM6_ESM.xlsx-Hoja1-Unnamed_4
Caption: common gene expression, we analyzed in depth the differences in the transcriptional profile between c**3**  Supplementary Data 3
Genes (735): TRAPPC5, MAD1L1, MAP1LC3A, MDFIC, TUBA1B, HSPB1, BTN3A1, HERC1, ARRDC2, GUK1, DIP2A, RESF1, CLEC2D, SEPTIN9, RNF115, AHNAK, PRKCA, CNIH4, SMG1, TYROBP, GZMK, DUSP5, CACYBP, CCNG2, AHR, KLF2, PRKD3, MGLL, RAC2, OCIAD2, ZFP36, TULP4, ZC3HAV1, PGLYRP2, IFI16, NLRC5, GBP2, MT-ND3, IL23R, ARPC5L, SH3BGRL3, BTG2, ADGRE5, CD37, HMGCS1, CORO1B, SNRNP35, ACTG1, LMNA, EXOSC4, CCR6, TMEM156, DDX6, SLC2A3, NELL2, PABPC1, RPL17, ACTB, TPI1, RUNX3, CCT3, PYHIN1, PLCB1, CLDND1, CFAP36, AOAH, ABRACL, PNP, ARHGAP25, THEMIS, TMIGD2, LDHB, AUTS2, GNPNAT1, XCL1, RASGRP2, ADAM19, USP25, NSMCE1, CMC1, DUSP4, PFN1, DUSP16, NACA, LAPTM5, STMN1, NUCB2, GADD45G, MAF, RHBDD2, NDUFA12, CSGALNACT1, TC2N, APOBEC3G, RSL24D1, KLRB1, IER3, PMVK, ARPC1B, MBNL1, ERO1A, TENT5C, GPCPD1, CD28, GRAMD2B, FLT3LG, RPS8, UBE2S, AMPD2, FCGRT, ANXA1, ENPP1, ITGB7, ATM, BANP, PI16, CUTA, TP53INP1, PAK2, FARS2, ISG20, PPIB, CARHSP1, MCUB, SERP1, ETV6, SIRPG, LRRFIP1, S100P, ESYT2, EIF4EBP1, VEGFA, PHTF2, MARCKS, CTSL, LTB, PLCL2, LGALS1, LMO4, CERK, RCBTB2, ADI1, PTPN13, MIF, LAPTM4B, METRNL, ARHGAP10, ARHGAP15, LPGAT1, C1orf21, APOBEC3C, CST7, IL7R, RNF19A, S100A11, SMAP2, PSMB10, IVNS1ABP, TRAT1, SLA2, OGT, IGFBP4, LTA, GLB1, YARS1, ENC1, MBNL2, PRNP, CD2, CD40LG, MGAT5, CNST, REL, STARD3NL, NT5C3A, NR4A1, CD44, ATP8A1, PDE4B, ITCH, SNN, OSBPL8, CEMIP2, PLCL1, PRKCB, PRDX1, KLRK1, ANK3, RGS2, KLRC3, NICOL1, ITM2A, CLIC1, JUND, SELL, CDC42EP3, TRAPPC10, TMSB10, ATF7IP2, CD27, PIM1, PIK3R1, CGAS, RTN4, SHISAL2A, CTSS, SEC61G, GNG5, MYL12B, SPOCK2, BASP1, DCUN1D5, CA2, LPXN, HMGA1, LDLR, NR4A2, CIB1, TCTN3, SNRPE, ARID5B, FXYD2, CNN2, SMC4, NUDT14, SARAF, MAEA, CFL2, RMND5A, FABP5, PLAAT4, STK17A, CD8A, STING1, RALGPS2, NAP1L1, CCL5, SRI, ADRB2, SERPINE1, ANXA5, PLIN2, MAL, HINT1, STN1, MIB2, SUSD3, MAML2, EMP3, HELB, TECR, CD248, LSP1, TPST2, RPL32, A1BG, MEF2A, PLEK, GIMAP4, PIM2, NDUFB2, HSPA5, MCL1, CRIP1, PIK3CG, CNIH1, SLC25A6, TMED5, CD5, GNB2, TLE5, DUSP1, CD82, TMEM167A, ARMH1, SLC40A1, CD69, RANBP9, ICOS, CELF2, GLCCI1, NDFIP1, POLD2, TXK, GPR25, SERINC5, SDCBP, TSC22D3, JUNB, TPT1, S1PR1, SHMT2, WDFY2, RABAC1, BCL10, TNFSF9, EEF1G, MGAT4A, AKNA, C12orf75, ARPC5, TALDO1, MAP3K1, NRP2, AQP3, CXXC5, GZMA, CD109, PHACTR2, HPGDS, XCL2, ANKRD37, SSBP3, TCEA3, SYNRG, S100A4, NFATC2, GSTP1, GPR174, TNFRSF25, CD151, PRKCH, CTSW, ARL4C, MXD1, PRDX2, FKBP1A, DDX17, CCND3, FDX1, LBH, SAMHD1, CLIC3, UBE2F, TBC1D2B, CD247, ARL4A, GLIPR1, UTRN, DEK, ATP5MG, EML4, RGCC, HLA-B, KLHL42, MAPK1, S100A10, NREP, GZMM, STAP1, TTC39B, ID2, SESN1, TAGLN2, YWHAH, SELENOH, NEU1, CLEC7A, YBX1, RNASET2, TENT4B, CD7, MATK, LYPD3, BIRC3, HMGB2, ALOX5AP, RPL5, ETS1, PTTG1, STAT3, RPS19, CEBPD, CLDN1, RBPJ, HMGN1, DPP4, NPDC1, CKS2, TOMM20, ARHGAP26, GPX4, INPP5D, IL32, PEBP1, NOSIP, KIT, CFLAR, PILRB, ADD3, WIPF1, CLCN3, RORA, CD79A, CASK, FNBP1, IRF1, RELT, FHL3, MT2A, PITPNM1, CDKN1A, ATP2B1, TSPAN15, ELK3, STARD4, IGFBP2, RGS10, PPP1CC, MX1, ID3, RAB27A, HLA-E, SMAP1, SPSB3, ZNF580, NINJ1, LDB2, KLRG1, OTULIN, LYAR, MYCN, DGKA, PTPRJ, SEC61B, CD3D, IL4R, PARP8, NCR3, TXNIP, IKZF2, INF2, H1-2, NCOA1, REC8, GALNT11, IL17RA, LCP1, NFKBIA, HOPX, RBKS, ATF3, KLHDC4, LIME1, IL10RA, SEPTIN7, DSTN, SVIL, ARHGEF7, ACTN4, ITGA4, SOX4, ANP32B, SERF2, MLLT11, SYNE1, LST1, FBXO34, CD300A, NDUFB4, IFNG, PSMB9, DUSP2, CCR4, PER1, GFOD1, ARHGEF1, RETN, GNAI1, MBOAT2, CCL4L2, LEF1, PLAC8, STK38, ELK4, OASL, VIM, DRAP1, ARL3, P2RX4, LPAR6, IL18RAP, TNFAIP8, HCST, MAP3K7, ERAP2, STAT1, RTKN2, CD52, HSP90AB1, B4GALT1, EOMES, BTN3A2, PVRIG, CD38, RNF125, KLF6, ICAM2, PRF1, CD74, SPRY1, C1QBP, QPCT, GLRX, LAIR2, BTG1, PRMT9, CCSER2, PKM, GAPDH, BLK, NKG7, IL4I1, LYST, CCR9, HLA-C, ERN1, JMJD1C, RUNX1, FCRL3, HNRNPAB, CFAP97, LITAF, ATOX1, CBLB, JAK1, PPM1K, REEP3, CCDC71L, MRPL18, KIF5B, EIF4A1, BBLN, PSMC5, SOCS3, ITGAL, TSC22D1, PITPNC1, IL6ST, S100A6, CYRIB, STK24, LAT, CEMIP, PMAIP1, IER5, PCBP1, EIF4A3, MAP3K8, CCSAP, RPL29, RPL22, SELENOF, GLUL, MBP, SPG11, RANBP1, MZT2A, SPTBN1, RPL28, IFNGR2, BMAL1, PLCG2, CTSB, CYTIP, RILPL2, GRN, CD81, CXCR6, KDSR, G3BP2, FSD1, NME2, TNFSF10, NDUFB7, PTPN22, ZNF524, NDFIP2, LEPROTL1, RPS26, SPATS2L, FBLN7, JAML, PTPN2, TGFBR2, ADAM12, FTH1, HPGD, CITED2, GINS2, NABP1, FAM241A, RPS27, MTFP1, RARG, OSTF1, CDC25B, MAGED1, SGK1, NET1, DNAJB6, PHF19, FKBP11, FDFT1, ALAS1, KLF13, LIMS2, SAMD3, PSIP1, STAG3, SLAMF1, FLNA, FYB1, IL2, FCMR, CCNDBP1, SLC20A1, TCF7, PELI1, KLRD1, FTL, NR1D1, GLUD1, EPSTI1, PTPN4, FXYD5, CD4, PTP4A1, MICOS10, IFITM3, OSTC, COTL1, CPNE2, S100PBP, IL2RB, TNFSF14, DENND2D, HLA-F, TRAF4, RPL39, LZTFL1, TEX30, ZBTB16, TNFRSF14, SH2D1A, ITGB2, RGS16, NRIP1, INPP4A, SLC38A1, CAPG, PLXND1, FYN, MYC, OPTN, CD55, GNAI3, BIN1, SYTL2, INSIG1, RORC, ITGB1, IQGAP1, RALGAPA1, CCL3, RGS1, FAM177A1, SPTY2D1, SHFL, PRMT2, COMMD6, SFMBT2, SEPTIN1, CCL4, RPS6KA3, TESPA1, GSE1, ARAP2, DNAJC1, PLAUR, HSPA2, CAMK4, RPL12, RUNX2, CCDC107, SQSTM1, PRMT1, GPR65, PTPRE, RPLP0, PTP4A3, VIPR1, IL12RB2, FAAH2, GSTK1, APMAP, PHLDA1, CTSA, DPF3, YWHAZ, TNFSF13B, IKZF3, TNFRSF1B, CXCR3, SOD2, IL2RG, CHST12, RASD1, SCART1, VCAN, RASA3, ZNF683, NFIL3, TIMP1, CXCR4, PTPRC, TUBA4A, PSTPIP1, ZFP36L1, PLSCR3, RNF213, SEC24C, SKAP1, ANTKMT, CREM, PBXIP1, CRY1, ITM2C, SUB1, HLA-A, SERPINB9, G6PD, DDIT4, ATP5MC3, DAPK1
